Paper: PMC11496861
Source: Rummagene, which extracts columns of genes from supplementary tables. Genes are given as human symbols even where the study used another organism, and not in the table's order.

Column: bb-2024-10338.nxml-Table_1-Target
Genes (6): PKM SLC2A1 SPINK4 LDHA GAPDH HK2
